Paper: PMC11101558
Gene lists read by software from the paper's tables and supplementary files (Rummagene). Names were converted to human gene symbols, whatever the organism studied; row order is not kept.

Column: 10549_2024_Article_7270.nxml-Table_1-Top_variants; 10549_2024_Article_7270.nxml-Table_3-Top_Variants
Genes (7): GATA3, KMT2C, MAP3K1, PIK3CA, PTEN, SF3B1, TP53

Column: 10549_2024_Article_7270.nxml-Table_2-Top_CNVs
Genes (17): AMER1, APLNR, BCL11B, CKS1B, ELF3, ERBB2, FAT1, FOXA1, GATA1, HNF1B, IKZF1, JAK1, KDM5C, MCL1, PAX5, PTPRT, WT1

Column: 10549_2024_Article_7270.nxml-Table_4-Gene_name
Genes (36): ADAMTS14, ADAMTS7, CD276, CEMIP, COL10A1, COL11A1, COL12A1, COL17A1, EPYC, FN1, GJB2, IL33, INHBA, KLK7, KRT17, LIFR, LRRC15, MFAP2, MMP1, MMP11, MMP13, MYL7, OLR1, OR5P2, OR5P3, OVCH2, PAMR1, PDE1C, PLAU, PLPP4, SLC7A3, SMYD1, ST6GAL2, SULF1, SYNDIG1, UNC5B
